Gene lists read by software from the paper's tables and supplementary files (Rummagene). Names were converted to human gene symbols, whatever the organism studied; row order is not kept.

Genes (5): ACSL4 FTH1 GPX4 IL6 SLC7A11
Column: fphys-12-751206.nxml--Genes
Caption: EPPK1, SLIT3, CD14 and CTGF were the top 10 downregulated genes, as shown in **Table 3**  List of top ten downregulated DEGs in CSE group compared to control groupJAG1S100A2NOTCH3RPL36A-HNRNPH2MEGF6SULF1EPPK1SLIT3CD14CTGF

Genes (10): CCN2 CD14 EPPK1 JAG1 MEGF6 NOTCH3 RPL36A-HNRNPH2 S100A2 SLIT3 SULF1
Column: fphys-12-751206.nxml--Gene_name

Paper: PMC8511776
